Paper: PMC7397655
Gene lists read by software from the paper's tables and supplementary files (Rummagene). Names were converted to human gene symbols, whatever the organism studied; row order is not kept.

Column: 13227_2020_Article_162.nxml--Top_BLASTP_hit_in_human
Caption: previous paper, have assumed the ACCs of Ciona to be neurons [42, 47, 85, 9**1**]  Selected genes with transcripts enriched in the axial columnar cells compared to neural cellsCRYBB2CNN1CALM2ATP2A2CALM1; CALM3; CALML3CALM1; CALM2; CALM3MYLK4ITPR1ISL1PLEC; DSP; EPPK1PLCB2MYH10MYL1MYL9; MYL12A; MYL12B
Genes (10): ATP2A2 CALM2 CNN1 CRYBB2 ISL1 ITPR1 MYH10 MYL1 MYLK4 PLCB2
